Paper: PMC12024210
Gene lists read by software from the paper's tables and supplementary files (Rummagene). Names were converted to human gene symbols, whatever the organism studied; row order is not kept.

Column: animals-15-01148.nxml-Table_1-Gene
Genes (5): CAT, GAPDH, HMOX1, NQO1, SOD1
